Source: Rummagene, which extracts columns of genes from supplementary tables. Genes are given as human symbols even where the study used another organism, and not in the table's order.

Genes (7): TBX3, WT1, PECAM1, SOX17, KRT19, AFP, LHX2
Column: mmc1.pdf-2-Antibody

Genes (12): SOX17, CYP3A4, LHX2, PROX1, ALB, TBX3, LYVE1, DES, GAPDH, KRT19, AFP, WT1
Column: mmc1.pdf-3-Gene

Paper: PMC13742495
